Paper: PMC10783434
Source: Rummagene, which extracts columns of genes from supplementary tables. Genes are given as human symbols even where the study used another organism, and not in the table's order.

Column: v319.xml-Table_2-Unnamed_0
Genes (12): C1S, C2, C3, C4A, C7, C8G, C9, CD55, CFD, CFH, CFI, MASP2
